Gene lists read by software from the paper's tables and supplementary files (Rummagene). Names were converted to human gene symbols, whatever the organism studied; row order is not kept.

Genes (5): OAS1 OASL LY6E MX1 ISG15
Column: Data_Sheet_2.docx-1-ISGs; Data_Sheet_2.docx-2-ISG; Data_Sheet_2.docx-3-ISG; fgene-12-647487.nxml--Unnamed_0
Caption: patients with a mean age of 41.8 years and median SLEDAI-2K score of 0 (**Supplementary Table 1**)  Click here for additional data file

Paper: PMC8206639
